Paper: PMC12455602
Gene lists read by software from the paper's tables and supplementary files (Rummagene). Names were converted to human gene symbols, whatever the organism studied; row order is not kept.

Column: gkaf943.nxml-Table_1-Condition
Genes (7): PRB3 GPANK1 CLIC1 MSH5 BAG6 C6orf47 WHR1
